Source: Rummagene, which extracts columns of genes from supplementary tables. Genes are given as human symbols even where the study used another organism, and not in the table's order.

Genes (7): TBX21, AHR, NLRP3, CASP1, IL17RA, ENTPD1, P2RX7
Column: 41598_2017_Article_8395.nxml--Ray_Venom_2_h_after_i_p_injection

Paper: PMC5554156
